Paper: PMC12260325
Gene lists read by software from the paper's tables and supplementary files (Rummagene). Names were converted to human gene symbols, whatever the organism studied; row order is not kept.

Column: EJHF-27-1056-s001.pdf-16-Unnamed_3
Genes (6): MBOAT7 CHPT1 ENPP2 PEMT PTDSS1 PTDSS2

Column: EJHF-27-1056-s001.pdf-51-Unnamed_2
Genes (6): PEMT CEPT1 DGAT2 PISD MBOAT7 PLA2G4C

Column: EJHF-27-1056-s001.pdf-54-Unnamed_7
Genes (5): PTDSS2 CEPT1 DGAT2 PEMT PISD
